Gene lists read by software from the paper's tables and supplementary files (Rummagene). Names were converted to human gene symbols, whatever the organism studied; row order is not kept.

Genes (21): BRIP1, UBR5, CAMTA1, POLE, NRAS, FGFR3, U2AF1, ERCC4, ACKR3, CDS1, POLQ, MAP3K1, ATM, TP53, SF3B1, RAF1, ERCC3, DNMT3A, ACVR1, MAML2, CDKN2A
Column: CGE-103-247-s002.xlsx--List_of_variants_repeteadly_affecting_the_same_protein_position_Cancer-related_genes_Tier_1_from_the_Cancer_Gene_Census
Caption: The noncancer division of gnomAD aggregates exome and genome sequence data from about **1**  Supplemental Table 1 List of variants in genes classified in the Tier 1 of the Cancer Gene Census (CGC) present in gnomAD “noncancer” and affecting the same protein positions (more likely to be pathogenic). AFR, African/African American; ASJ, Ashkenazi Jewish population; AMR, Latino/Admixed; EAS, East Asian; FIN, Finnish Europeans; NFE, non‐Finnish Europeans; SAS, South Asian  Click here for additional data file

Paper: PMC10100246
